Gene lists read by software from the paper's tables and supplementary files (Rummagene). Names were converted to human gene symbols, whatever the organism studied; row order is not kept.

Genes (14): ENO3 C1orf56 HSPA9 ATP5F1B COL4A2 GAPDHS PDHA2 ODF2 AKAP4 TUBB4B HSPA2 ACO2 SPAM1 ATP5F1A
Column: fvets-10-1287676.nxml--Gene_symbol
Caption: in Madura bull (Bos indicus × Bos Javanicus) sperm using UniProt and DAVID software (**Table 1**)  Proteins identified in Madura bull sperm associated with sperm functionAKAP4ATP5F1AATP5F1BACO2COL4A2C1orf56ENO3GAPDHSHSPA2HSPA9SPAM1ODF2PDHA2TUBB4BTUBB1A

Paper: PMC10725959
